Paper: PMC6375307 (part 4 of 5)
Gene lists read by software from the paper's tables and supplementary files (Rummagene). Names were converted to human gene symbols, whatever the organism studied; row order is not kept.

Column: NIHMS1512053-supplement-Sup_Table_2.xlsx-2c-Unnamed_5
Caption: editing level difference ≥ 5% or editing prevalence difference ≥ 5%, see Methods and **Supplementary Table 2**
Genes (900): AAK1, ABCA5, ABCB8, ABI1, ABI2, ABLIM1, ACBD7, ACOT13, ACOX1, ACSL6, ACTN4, ADAM22, ADAM23, ADAP2, ADD1, ADGRB3, ADNP, ADORA2A, AFF4, AGAP1, AGBL4, AHCYL2, AHI1, AHNAK, AHNAK2, AHR, AK3, AKAP6, AKIRIN1, AKT3, ALDH7A1, ANAPC5, ANK2, ANK3, ANKH, ANKIB1, ANKRD10, ANKRD13C, ANKRD17, ANKRD26, ANKRD28, ANKRD36, ANKRD36B, ANKRD36C, ANKS1B, ANO5, AOPEP, AP2B1, AP3S2, AP4S1, AP5B1, APOO, APOOL, APP, ARHGAP26, ARHGEF7, ARK2N, ARNT2, ARRDC1, ASAP1, ASAP2, ASB3, ASIC2, ASXL2, ATG14, ATOSA, ATP1B3, ATP2B1, ATP2B2, ATP6V0A1, ATP9A, ATRNL1, ATXN2, ATXN3, AUH, BAZ2B, BBS7, BDH1, BDP1, BIRC6, BLCAP, BLTP3B, BRINP3, BSN, BTBD9, BTRC, C11orf58, C15orf61, C16orf46, C19orf12, C1orf159, C3orf49, CABP1, CACNA1B, CACNA1C, CACNA1E, CACNA2D3, CACNB2, CACNB4, CACNG8, CADM1, CADM2, CALM2, CAMK2A, CCDC144A, CCDC66, CCDC73, CCDC88A, CCNYL1, CCSER1, CCSER2, CD46, CDC14B, CDC42BPA, CDH10, CDH12, CDH18, CDK13, CDKL5, CEBPZ, CELF1, CELF2, CELF4, CENATAC, CEP104, CERCAM, CES4A, CHD2, CHD8, CHKA, CHORDC1, CHSY3, CIBAR1, CILK1, CIRSR, CLASP1, CLASP2, CLCC1, CLMN, CLN8, CNBP, CNOT9, CNTN1, CNTNAP2, CNTNAP4, COLQ, COQ4, COQ7, COX7A2, COX7B, COXFA4, CPE, CPEB4, CPSF6, CPT1A, CRCP, CRLF3, CRYZL1, CSAD, CSMD1, CSPG5, CTNNA2, CTNND1, CTNND2, CTSA, CTSB, CTSK, CTTN, CWF19L1, CYCS, CYP20A1, DCAF16, DCAF6, DCLK1, DDX6, DENND3, DENND5B, DLG2, DLGAP1, DMAC2L, DMTF1, DNAJC24, DNAJC6, DNAL1, DNM1, DNMT3A, DOCK3, DOCK4, DOP1A, DPP10, DPYSL2, DSCAM, DSCAML1, DSEL, DUSP16, DUSP19, DYNC1H1, DYNC1I1, DYNC1I2, DZIP1, EEF1AKMT2, EEF2K, EEIG1, EIF2S3, EIF4G3, ELAPOR1, ELL2, ELP2, EMC1, ENAH, EPB41L2, EPS15, ERBB4, ERGIC2, EVI5, EXOSC2, FAABTP, FADS1, FAHD2B, FAM120B, FAM13B, FAM168B, FAM169A, FAM20B, FANCC, FBXL16, FBXL17, FBXL20, FBXO11, FBXO25, FBXO34, FGF13, FGF14, FKBP3, FLCN, FLRT2, FLVCR2, FMN2, FMNL2, FNBP1, FOXK1, FOXN3, FRG1, FRMD4A, FRMD5, FRMPD1, FRMPD4, FSTL4, FUS, FXR1, FYTTD1, FZD3, GABRB2, GABRB3, GALNT8, GATC, GATD1, GCFC2, GDAP1, GDPD1, GFOD2, GGA3, GIGYF2, GJC1, GK5, GLIPR1, GM2A, GNAQ, GNB4, GNL3L, GNPNAT1, GOLGA3, GPATCH2L, GPATCH8, GPBP1L1, GPCPD1, GPHN, GPI, GPM6A, GPM6B, GRAMD1B, GRIA1, GRIA2, GRIA4, GRIK2, GRIN2A, GRIN2B, GRM7, GRSF1, GSK3B, GSR, GTF2F1, GTF2H5, GTPBP10, GUF1, H2AZ2, H6PD, HACE1, HAPSTR1, HAUS2, HDAC5, HECTD4, HECW1, HECW2, HERC1, HERC4, HIVEP2, HK1, HLTF, HMOX2, HNRNPA1L2, HNRNPC, HOMER1, HOOK3, HP1BP3, HS6ST3, HSDL2, HSPA12A, HYCC2, IFNAR1, IFT122, IGF1R, IGFBP5, IL17RB, IL1RAPL1, ILDR2, INPP5B, INTS10, INTS11, IPPK, IQCE, IQSEC1, IRAK1, ITCH, ITFG1, ITGAV, JMJD1C, JMJD7-PLA2G4B, KALRN, KAT8, KATNBL1, KAZN, KCNC2, KCNH1, KCNIP4, KCNK1, KCNMA1, KCNQ3, KCNQ5, KCNT1, KCTD16, KHDC1, KHDRBS2, KHDRBS3, KIAA0930, KIAA1143, KIDINS220, KIF1B, KIF3A, KIRREL3, KLC1, KLF12, KLHDC1, KLHL11, KLHL24, KLHL27, KLHL32, KMT2C, KMT2E, KPNA1, LAMP2, LARS1, LCOR, LDB2, LEPROTL1, LMBRD1, LNPK, LRFN5, LRIG2, LRP1B, LRPAP1, LRRC4C, LRRC57, LRRC7, LRRTM3, LRRTM4, LSAMP, LSR, LTO1, LUC7L, LUC7L2, LUC7L3, LYRM7, LYST, MAFG, MAGI2, MAL, MALSU1, MAP1B, MAP3K13, MAP4K3, MAP4K4, MAP7, MAPK1, MAPK10, MAPK1IP1L, MAPRE2, MARK1, MARK3, MASP2, MATCAP2, MATR3, MAVS, MBD5, MBNL1, MBNL2, MCTS2, MDGA2, MDM4, MEAF6, MECR, MED13, MED26, METTL2A, METTL6, MFN1, MICAL3, MKLN1, MKNK1, MLH1, MLLT10, MMACHC, MMP16, MNAT1, MON2, MPRIP, MRPL30, MRPS15, MRPS16, MRPS22, MRPS30, MRTFA, MRTFB, MRTO4, MSANTD3-TMEFF1, MT1G, MTCL2, MTCL3, MTFMT, MTURN, MTX2, MYCBP, MYCBP2, MYO5A, MYT1L, N4BP2L1, N4BP2L2, NAA20, NALCN, NALF1, NAP1L1, NASP, NAV1, NBEA, NBPF10, NBPF9, NCAM2, NCR3LG1, NDRG2, NDUFV3, NEBL, NEGR1, NEIL1, NETO1, NFE2L3, NFIC, NFX1, NICN1, NIN, NKAIN2, NLGN1, NLK, NMT2, NOL9, NOM1, NOP58, NPAS3, NPLOC4, NPM2, NRCAM, NRF1, NRG3, NRXN1, NRXN3, NSD3, NTM, NTRK2, NUMB, NUP153, NUP43, OCIAD1, OGA, OPA3, OPCML, OSBPL1A, OSBPL6, OSGEP, OTUD4, OXR1, PACSIN2, PAFAH1B1, PAICS, PAK1, PAXBP1, PCDH7, PCDH9, PCMTD1, PDE1A, PDE3B, PDE4B, PDE4D, PDE4DIP, PDE5A, PDE8A, PDP2, PEX1, PEX5L, PGAM5, PGAP6, PGPEP1, PHACTR1, PHAX, PHC3, PHLPP1, PHTF1, PHYHIPL, PICALM, PIP4K2A, PIP5K1A, PKD2, PKP4, PLBD2, PLCB1, PLCL1, PLEC, PLEKHA2, PLEKHA5, PLEKHB1, PLEKHH1, PLSCR1, PLXDC2, PNISR, PNPLA8, POGZ, POLR2F, POM121, PPFIA1, PPFIA2, PPFIBP1, PPIA, PPM1A, PPM1B, PPM1H, PPM1K, PPP1R12B, PPP2R2B, PPP2R2C, PPP3CA, PPP3CB, PPP6R2, PPWD1, PREPL, PRICKLE2, PRKCA, PRKCI, PRKCSH, PRODH, PRORP, PRPF39, PRPF4, PRR36, PRXL2A, PSAP, PSEN1, PSMB2, PSMD11, PSME4, PSPC1, PTBP2, PTEN, PTK2, PTPN14, PTPRD, PTPRG, PTPRJ, PUM2, PVR, PYGB, QKI, R3HDM1, RAB12, RAB2B, RAB39A, RAB6A, RABGAP1L, RABGEF1, RAD1, RALGAPA1, RALYL, RAPGEF6, RASA1, RASAL1, RASAL2, RASSF5, RBBP4, RBFOX1, RBFOX2, RBM14-RBM4, RBM19, RBM26, RBM3, RBM39, RBM4, RBM5, RBSN, RBX1, RCN2, RELCH, RERE, RESF1, RETREG1, REV1, RFFL, RFPL1, RFX3, RGL4, RGS6, RGS7, RICTOR, RIMS1, RIMS2, RNF149, RNF19B, RNFT2, ROCK2, ROR1, RPL34, RPL5, RPP14, RPP30, RPS20, RSL1D1, RSRC2, RTN3, RTN4, RUFY3, RYR2, SAR1A, SASH1, SCAMP5, SCD5, SCHIP1, SCN1A, SCN1B, SCN8A, SEC14L5, SELENOO, SEMA4B, SENP6, SEPTIN7, SETD4, SETD5, SF3B3, SFSWAP, SFXN5, SGIP1, SGSM1, SGTB, SH3GL1, SH3GL2, SH3GL3, SH3PXD2A, SHANK3, SHISA9, SHTN1, SIDT1, SIK3, SIMC1, SLAIN1, SLC12A6, SLC1A2, SLC1A3, SLC20A2, SLC24A2, SLC25A27, SLC25A29, SLC30A4, SLC35A1, SLC35E1, SLC35E2B, SLC38A11, SLC38A6, SLC3A1, SLC4A8, SLC7A14, SLC8A1, SLC9B2, SLF2, SMAD9, SMARCD2, SMCHD1, SMYD3, SNAI3, SNAPC3, SNRNP35, SNRPD3, SNRPN, SNTG1, SNURF, SNX1, SOBP, SOD2, SON, SORBS1, SORL1, SPAG9, SPAST, SPECC1, SPIN1, SPOCK1, SPOCK3, SPRED1, SPRED2, SPRYD7, SPTBN4, SRGAP3, SSR1, ST6GALNAC5, STAG1, STAU1, STAU2, STK4, STRN, STX10, STX2, STXBP5, STXBP5L, SUN1, SUPV3L1, SV2B, SVIL, SYNJ2BP-COX16, SYNRG, SYT1, SYT11, TAF15, TAFA1, TAFA2, TAOK1, TAOK3, TARDBP, TASOR, TBCA, TBL1XR1, TCERG1, TEAD1, TEKTIP1, TENM2, TENT2, TGOLN2, THRB, TIPE1, TJP1, TLK1, TMA7, TMEM132B, TMEM165, TMEM170A, TMEM41B, TMEM62, TMPO, TMT1A, TNK2, TNRC6A, TOB2, TOM1L2, TOMM20, TOP6BL, TPPP, TRAM1, TRAPPC12, TRIM2, TRIM59, TRIM9, TRIP12, TRMT10B, TRMT13, TRMT9B, TRPM7, TSC22D1, TSPAN14, TSPAN5, TSPAN7, TTC19, TTLL7, TXNDC15, TXNL1, UBA1, UBAP1L, UBC, UBE2B, UBE2D3, UBE2E2, UBE2K, UBE2W, UBE3A, UBE3C, UBR3, UBR4, UBR5, UBXN2A, UBXN2B, UBXN4, UBXN7, UCHL1, UGGT1, UNC13A, UNC79, UPF3A, USP15, USP24, USP33, USP4, USP45, USP54, UTY, VHL, VN1R1, VPS13A, VPS36, VPS41, VPS4A, VPS53, VSNL1, WAC, WDR17, WDR33, WNK1, XIAP, XKR6, XPO1, YAF2, YARS2, YEATS2, ZBTB41, ZBTB46, ZC3H14, ZDBF2, ZEB1, ZFAND3, ZFP14, ZFP30, ZMYND8, ZNF136, ZNF148, ZNF234, ZNF248, ZNF254, ZNF264, ZNF292, ZNF346, ZNF397, ZNF43, ZNF483, ZNF506, ZNF528, ZNF551, ZNF557, ZNF559, ZNF587, ZNF587B, ZNF623, ZNF638, ZNF641, ZNF644, ZNF655, ZNF708, ZNF710, ZNF714, ZNF718, ZNF737, ZNF746, ZNF780B, ZNF785, ZNF793, ZNF83, ZNF91, ZSWIM6, ZYG11B, ZZZ3

Column: NIHMS1512053-supplement-Sup_Table_2.xlsx-2c-Unnamed_7
Caption: editing level difference ≥ 5% or editing prevalence difference ≥ 5%, see Methods and **Supplementary Table 2**
Genes (802): ABCA5, ABCB8, ABI1, ABI2, ABLIM1, ACOT13, ACTN4, ADAM22, ADAM23, ADD1, ADGRB3, ADNP, AFF4, AGBL4, AHCYL2, AHI1, AHNAK, AHNAK2, AHR, AK3, AKAP6, AKIRIN1, AKT3, ALDH7A1, ANAPC5, ANK2, ANK3, ANKH, ANKIB1, ANKRD13C, ANKRD17, ANKRD26, ANKRD28, ANKRD36, ANKRD36B, ANKRD36C, ANKS1B, ANO5, AOPEP, AP2B1, AP3S2, AP4S1, AP5B1, APAF1, APOOL, APP, ARHGAP26, ARHGEF7, ARK2N, ARL10, ARNT2, ARRDC1, ASAP1, ASIC2, ATG14, ATOSA, ATP1B3, ATP2B1, ATP2B2, ATP6V0A1, ATP9A, ATRNL1, ATXN2, ATXN3, AUH, BAZ2B, BBS7, BDH1, BDP1, BIRC6, BLCAP, BLTP3B, BRINP3, BSN, BTBD9, BTRC, C11orf58, C15orf61, C19orf12, C1orf159, C3orf49, CABP1, CACNA1B, CACNA1C, CACNA1E, CACNA2D3, CACNB4, CACNG8, CADM1, CADM2, CALM2, CAMK2A, CCDC144A, CCDC66, CCDC88A, CCNYL1, CCSER1, CCSER2, CD46, CDC14B, CDC42BPA, CDH12, CDH18, CDK13, CDKL5, CEBPZOS, CELF1, CELF2, CELF4, CENATAC, CEP104, CERCAM, CES4A, CHD2, CHKA, CHORDC1, CHSY3, CIBAR1, CIRSR, CLASP1, CLASP2, CLCC1, CLMN, CLN8, CNBP, CNOT9, CNTN1, CNTNAP2, CNTNAP4, COQ4, COQ7, COX7A2, COX7B, COXFA4, CPE, CPEB4, CPSF6, CPT1A, CRLF3, CRYZL1, CSAD, CSMD1, CSPG5, CTNNA2, CTNNA3, CTNND1, CTNND2, CTSA, CTSB, CTTN, CYCS, CYP20A1, DCAF16, DCAF6, DCLK1, DCTN6, DENND3, DENND5B, DLG2, DLGAP1, DMAC2L, DMTF1, DNAJC24, DNAJC6, DNM1, DNMT3A, DOCK3, DOCK4, DOP1A, DPP10, DPYSL2, DSCAM, DSCAML1, DYNC1I1, DYNC1I2, DZIP1, EEF1AKMT2, EEF2K, EEIG1, EIF2S3, EIF3M, EIF4G3, ELAPOR1, ELL2, ELP2, EMC4, ENAH, ENSA, EPB41L2, EPS15, ERBB4, ERGIC2, EVI5, EXOSC2, EXOSC3, FAABTP, FADS1, FAHD2B, FAM120B, FAM13B, FAM168B, FAM169A, FAM20B, FBXL16, FBXL17, FBXO11, FBXO25, FBXO34, FGF14, FKBP3, FLCN, FLRT2, FMN2, FMNL2, FNBP1, FOXK1, FOXN3, FRG1, FRMD4A, FRMD5, FRMPD4, FSTL4, FXR1, FYTTD1, FZD3, GABRB2, GABRB3, GATC, GATD1, GCFC2, GDPD1, GFOD2, GIGYF2, GJC1, GK5, GLIPR1, GM2A, GNAQ, GNL3L, GOLGA3, GPATCH2L, GPATCH8, GPBP1L1, GPCPD1, GPHN, GPI, GPM6A, GPM6B, GRAMD1B, GRIA1, GRIA2, GRIA4, GRIK2, GRIN2A, GRIN2B, GRM7, GRSF1, GSK3B, GSR, GTF2F1, GTF2H5, GTPBP10, GUF1, H2AZ2, H6PD, HACE1, HDAC5, HECTD4, HECW2, HERC1, HERC4, HIVEP2, HK1, HLTF, HMOX2, HNRNPC, HOMER1, HOOK3, HP1BP3, HS6ST3, HSDL2, HSPA12A, IFNAR1, IFT122, IGF1R, IL17RB, IL1RAPL1, ILDR2, INTS10, INTS11, IPPK, IQCE, IQSEC1, IRAK1, ITCH, ITFG1, ITGAV, JMJD1C, JMJD7-PLA2G4B, KALRN, KAT8, KATNBL1, KAZN, KCNC2, KCNH1, KCNIP4, KCNK1, KCNMA1, KCNQ3, KCNQ5, KCNT1, KCTD16, KHDRBS2, KHDRBS3, KIAA0930, KIAA1143, KIDINS220, KIF1B, KIRREL3, KLC1, KLF12, KLHDC1, KLHL24, KLHL27, KLHL32, KMT2E, KPNA1, LAMP2, LARS1, LCOR, LDB2, LEPROTL1, LMBRD1, LNPK, LONP2, LRFN5, LRIG2, LRP1B, LRPAP1, LRRC4C, LRRC7, LRRTM4, LSAMP, LTO1, LUC7L, LUC7L2, LUC7L3, LYRM7, LYST, MAFG, MAGI2, MALSU1, MANBA, MAP1B, MAP4K3, MAP4K4, MAP7, MAPK1, MAPK10, MAPK1IP1L, MAPRE2, MARK1, MARK3, MATCAP2, MATR3, MAVS, MBD5, MBNL1, MBNL2, MCTS2, MDGA2, MDM4, MEAF6, MECR, MED13, METTL2A, METTL6, MFN1, MFSD12, MICAL3, MKLN1, MKNK1, MLH1, MLLT10, MMACHC, MMP16, MNAT1, MON2, MPRIP, MRPL30, MRPS15, MRPS22, MRPS30, MRTFA, MRTFB, MRTO4, MT1G, MTCL2, MTCL3, MTFMT, MTURN, MTX2, MYCBP2, MYO5A, MYT1L, N4BP2L1, N4BP2L2, NAA20, NALCN, NALF1, NAP1L1, NASP, NBEA, NCAM2, NCR3LG1, NDRG2, NDUFC2, NDUFV3, NEBL, NEGR1, NEIL1, NETO1, NFE2L3, NFIC, NFX1, NIN, NKAIN2, NLGN1, NLK, NOL9, NOM1, NOP58, NPAS3, NPLOC4, NPM2, NRCAM, NRF1, NRG3, NRXN1, NRXN3, NSD3, NTRK2, NUMB, NUP153, NUP43, OGA, OPA3, OPCML, OSBPL1A, OSBPL6, OSGEP, OTUD4, OXR1, PACSIN2, PAFAH1B1, PAICS, PAK1, PAXBP1, PCDH7, PCDH9, PCMTD1, PDE1A, PDE4B, PDE4D, PDE4DIP, PDE8A, PEX1, PEX5L, PGAM5, PGAP6, PGPEP1, PHACTR1, PHAX, PHC3, PHLPP1, PHTF1, PHYHIPL, PICALM, PIP4K2A, PIP5K1A, PKD2, PKP4, PLBD2, PLCB1, PLCL1, PLEC, PLEKHA5, PLEKHB1, PLEKHH1, PLSCR1, PLXDC2, PNISR, PNPLA8, POFUT4, POGZ, POLR1A, POLR2F, POM121, PPFIA1, PPFIA2, PPFIBP1, PPIA, PPM1A, PPM1B, PPM1K, PPP1R12B, PPP2R2B, PPP2R2C, PPP3CA, PPP3CB, PPP6R2, PPWD1, PREPL, PRICKLE2, PRKCA, PRKCI, PRKCSH, PRODH, PRPF39, PRPF4, PRR36, PRXL2A, PSAP, PSEN1, PSMB2, PSMD11, PSPC1, PTBP2, PTEN, PTK2, PTPRD, PTPRG, PTPRJ, PUM2, PYGB, QKI, R3HDM1, RAB12, RAB2B, RAB39A, RAB6A, RABGAP1L, RABGEF1, RAD1, RALGAPA1, RALYL, RAPGEF6, RASA1, RASAL1, RASAL2, RBBP4, RBFOX1, RBFOX2, RBM19, RBM26, RBM3, RBM39, RBM4, RBM5, RBSN, RCN2, RELCH, RERE, RESF1, RETREG1, REV1, RFFL, RFX3, RGS6, RGS7, RICTOR, RILPL1, RIMS1, RIMS2, RNF149, RNF19B, RNFT2, ROCK2, RPL34, RPL37A, RPL5, RPP14, RPP30, RPP38, RPS20, RSL1D1, RSRC2, RTN3, RTN4, RUFY3, RYR2, SAR1A, SASH1, SATL1, SCAMP5, SCD5, SCN1B, SCN8A, SEC14L5, SELENOO, SEMA4B, SENP6, SEPTIN7, SETD5, SFSWAP, SFXN5, SGIP1, SGSM1, SGTB, SH3GL2, SH3GL3, SHANK3, SHISA9, SHTN1, SIK3, SLAIN1, SLC1A2, SLC1A3, SLC20A2, SLC24A2, SLC25A27, SLC25A29, SLC25A3, SLC35A1, SLC35E1, SLC35E2B, SLC38A11, SLC38A6, SLC4A8, SLC7A14, SLC8A1, SLC9B2, SLF2, SMAD9, SMARCD2, SMYD3, SNAP23, SNAPC3, SNRPD3, SNRPN, SNTG1, SNX1, SOBP, SON, SORBS1, SORL1, SPAG9, SPAST, SPIN1, SPOCK1, SPOCK3, SPRED1, SPRYD7, SPTBN4, SRGAP3, ST6GALNAC5, STAU2, STK4, STRN, STX10, STXBP5, STXBP5L, SUN1, SUPV3L1, SV2B, SYNJ2BP-COX16, SYT1, SYT11, TAFA1, TAFA2, TAOK1, TARDBP, TASOR, TBCA, TBL1XR1, TCERG1, TEAD1, TENM2, TENT2, TGOLN2, THRB, TIPE1, TJP1, TLK1, TMA7, TMEFF1, TMEM132B, TMEM165, TMEM170A, TMEM41B, TMEM62, TMT1A, TNK2, TNRC6A, TOB2, TOM1L2, TOMM20, TOP6BL, TPPP, TRAM1, TRAPPC12, TRIM2, TRIM59, TRIM9, TRIP12, TRMT13, TRMT9B, TSC22D1, TSPAN14, TSPAN5, TSPAN7, TTC19, TTLL7, TXNDC15, TXNL1, UBA1, UBAP1L, UBC, UBE2B, UBE2D3, UBE2E2, UBE2K, UBE2W, UBE3C, UBR3, UBR4, UBR5, UBXN2A, UBXN2B, UBXN4, UBXN7, UCHL1, UGGT1, UNC13A, UNC79, UPF3A, USP15, USP24, USP33, USP4, USP45, USP54, UTY, VHL, VN1R1, VPS13A, VPS36, VPS41, VPS4A, VPS53, VSNL1, WAC, WDR17, WDR33, WNK1, XIAP, XKR6, XPNPEP3, XPO1, YAF2, YARS2, YEATS2, ZBTB41, ZBTB46, ZC3H14, ZEB1, ZFAND3, ZFP14, ZFP30, ZMYND8, ZNF148, ZNF234, ZNF248, ZNF264, ZNF292, ZNF346, ZNF397, ZNF43, ZNF44, ZNF483, ZNF528, ZNF551, ZNF557, ZNF559, ZNF587, ZNF587B, ZNF623, ZNF638, ZNF641, ZNF644, ZNF655, ZNF708, ZNF714, ZNF737, ZNF746, ZNF780B, ZNF793, ZNF83, ZNF91, ZSWIM6, ZYG11B, ZZZ3

Column: NIHMS1512053-supplement-Sup_Table_2.xlsx-2d-Unnamed_5
Caption: editing level difference ≥ 5% or editing prevalence difference ≥ 5%, see Methods and **Supplementary Table 2**
Genes (1245): AAK1, ABCA5, ABCB1, ABHD2, ABI1, ABLIM1, ACAA1, ACBD7, ACIN1, ACOX1, ACSL6, ACVR2A, ADAM10, ADAM22, ADAM9, ADCY1, ADD1, ADGRB3, AFF3, AFF4, AFMID, AGFG1, AGO3, AHI1, AK3, AK6, AKAP6, AKAP9, AKT3, ALS2, AMD1, ANAPC5, ANGPTL2, ANK1, ANK2, ANK3, ANKH, ANKIB1, ANKRD10, ANKRD12, ANKRD13C, ANKRD13D, ANKRD17, ANKRD28, ANKRD36, ANKRD36C, ANKS1B, AP1G1, AP4S1, AP5B1, APBA1, APBA2, APC, APH1B, APOOL, APP, APPL2, AQP11, ARB2A, ARF4, ARFGAP2, ARFGEF3, ARHGAP44, ARHGEF12, ARHGEF7, ARID1A, ARID1B, ARID2, ARID4B, ARIH1, ARIH2, ARL16, ARMC8, ARMCX5-GPRASP2, ARPP21, ARRDC1, ASAP2, ASNS, ASTN2, ATF7, ATF7IP, ATG12, ATG14, ATOSA, ATP11B, ATP1A2, ATP1B3, ATP2B2, ATP6V0A1, ATP6V0E2, ATP6V1A, ATP8A2, ATP8B2, ATP9A, ATPAF1, ATPSCKMT, ATRNL1, ATXN2L, ATXN3, AUTS2, BAZ2B, BBOF1, BDH1, BDP1, BICD1, BIRC6, BLTP1, BMAL1, BPNT1, BPTF, BRINP1, BRWD1, BSN, BTBD2, C11orf58, C19orf12, C1orf52, C2CD5, C9orf72, CA10, CABIN1, CABP1, CACNA1A, CACNB2, CACNB4, CADM1, CADM2, CADPS, CADPS2, CALM2, CALN1, CAMK4, CAMKK2, CARNMT1, CASK, CBLB, CBX5, CC2D2A, CCAR1, CCDC175, CCDC66, CCDC73, CCNC, CCNI, CCNY, CCPG1, CCSER1, CCT6A, CD46, CD99L2, CDC25B, CDC42BPA, CDH10, CDH18, CDH2, CDH22, CDK13, CDK17, CELF1, CELF2, CENATAC, CENPC, CEP350, CERS5, CERT1, CFAP126, CFLAR, CHD1, CHD2, CHD7, CHKA, CHN2, CHST6, CIBAR1, CISD2, CLASP1, CLASP2, CLCC1, CLCN2, CLDN12, CLIP1, CLK4, CLSTN3, CMKLR2, CNKSR2, CNNM4, CNOT2, CNOT9, CNR1, CNTN1, CNTN2, CNTNAP2, CNTNAP4, CNTRL, COG1, COL27A1, COP1, COQ4, COQ7, COQ8A, COX11, COX6C, COXFA4, CPE, CPEB3, CPEB4, CPNE1, CPSF6, CRCP, CRLF3, CRYZL1, CSAD, CSNK1D, CSTF3, CTBP2, CTDSP2, CTDSPL, CTNNB1, CTNND2, CWF19L1, CYCS, DAB1, DAB2IP, DAP3, DCAF16, DCAF8, DCLRE1C, DDX1, DDX17, DDX46, DDX6, DEK, DENND4A, DENND5B, DGKD, DGKG, DGKI, DHDDS, DIP2B, DKK3, DLG1, DLG2, DLGAP1, DMTF1, DNAAF9, DNAJC6, DNHD1, DNM1, DNM3, DNMT1, DOCK3, DOCK4, DOCK9, DOP1A, DOP1B, DPF3, DPH1, DPP6, DPY19L4, DPYSL2, DSEL, DTNA, DUOX1, DUSP26, DYNC1I1, DYNC1I2, DYNLRB1, DYRK1A, ECHDC2, ECSIT, EDEM3, EEF1A1, EEF1AKMT2, EEF2K, EFR3A, EHBP1, EIF2S3, ELAVL3, ELOVL5, ELP2, ELP4, EMC1, EML5, EP300, EPB41, EPB41L3, EPC1, EPHA6, EPHB1, EPN2, ERBB4, ERC1, ETV1, EXOC4, EXOSC10, EXOSC2, EXPH5, EYA3, FAABTP, FADS1, FAHD2B, FAM120B, FAM131C, FAM135A, FAM153A, FAM168A, FAM177A1, FAM193A, FAM20B, FAM219A, FAM222B, FAT2, FAXC, FBXL16, FBXL20, FBXL3, FBXL4, FBXO11, FBXO21, FBXO31, FGF12, FGF14, FGF5, FGFR1, FHIP1A, FKBP3, FLCN, FMNL2, FNBP1, FNTA, FOCAD, FOXN2, FOXN3, FOXO3, FRG1, FRMD5, FRMPD1, FSTL5, FUS, FUT8, FUT9, FXYD6, GABBR2, GABPB2, GABRA1, GABRB2, GABRD, GALNT13, GALNT17, GALNT7, GAP43, GARNL3, GATC, GATD1, GATM, GCDH, GCFC2, GFOD2, GGA1, GGA2, GGCX, GIGYF2, GIT2, GLCCI1, GLCE, GLS, GNA13, GNAQ, GNB1, GNB5, GNE, GNPTAB, GNPTG, GOLGA3, GOLGA4, GOLM2, GON4L, GOPC, GPAT4, GPATCH2L, GPATCH8, GPBP1, GPBP1L1, GPCPD1, GPHN, GPI, GPLD1, GPM6A, GPR137C, GPR158, GPR75-ASB3, GPRASP3, GRB2, GRIA2, GRIA4, GRID2, GRIK2, GRIN2C, GRM1, GRSF1, GSPT1, GSTA4, GSTO1, GTF2I, GTF3C2, GTF3C3, GTPBP10, H2AC15, H2AZ2, HARS1, HECTD4, HECW2, HERC3, HIP1, HIVEP2, HLTF, HM13, HNRNPA1L2, HNRNPC, HNRNPH2, HNRNPR, HOOK3, HP1BP3, HPCAL1, HPS4, HSPD1, HYCC2, IBTK, ICA1L, ICMT, IFIT3, IFNAR1, IFT172, IGF1R, IGSF21, IL16, IL17RB, ILRUN, INPP4A, INPP5B, INTS10, INTS11, INTS4, INTS8, IP6K2, IPPK, IQSEC1, IST1, ITCH, ITGAV, ITGB1BP1, ITM2B, JAKMIP2, JAM2, JARID2, JMJD1C, JMJD7-PLA2G4B, JRK, KAT8, KATNBL1, KAZN, KCND2, KCND3, KCNH1, KCNIP4, KCNJ3, KCNK1, KCTD13, KCTD2, KCTD8, KDM2A, KDM4C, KDM5D, KHDC1, KHDRBS1, KIAA0513, KIAA1143, KIDINS220, KIF1B, KIF5C, KLC1, KLF7, KLHL11, KLHL3, KMT2E, KPNA1, KRABD2, LAMTOR3, LARS1, LATS1, LDLRAD4, LDLRAP1, LETM2, LGR4, LHFPL6, LIMA1, LIMCH1, LIMK2, LIN7A, LNPK, LONP2, LONRF2, LPIN2, LRBA, LRCH1, LRP1B, LRP2BP, LRRC47, LRRFIP2, LRRTM3, LSAMP, LUC7L, LUC7L2, LUC7L3, LYRM7, MACF1, MACO1, MADD, MAGI1, MAGI2, MAGT1, MALSU1, MAML1, MAML2, MAML3, MAP3K5, MAP4K3, MAP4K4, MAP4K5, MAP6D1, MAP7, MAPK1, MAPK10, MAPK14, MAPK1IP1L, MAPK4, MAPK8, MAPRE2, MARCHF7, MARK3, MASP2, MATCAP2, MATR3, MAVS, MBD3, MBD5, MCF2L, MCM4, MCTP1, MCU, MDM2, MDM4, MDN1, MEAF6, MED13, MED13L, MEF2A, METTL3, METTL6, MFN1, MGAT3, MGAT4A, MGLL, MIB1, MICAL2, MICAL3, MICU1, MICU3, MINDY2, MKLN1, MKNK2, MKRN1, MLH1, MLLT10, MLXIPL, MMP24, MMS19, MON2, MORF4L2, MORN1, MPDZ, MPHOSPH8, MPP3, MREG, MRI1, MRPL30, MRPL42, MRPS16, MRPS22, MRTO4, MSANTD2, MSRA, MTCH1, MTCL1, MTCL2, MTDH, MTHFD1L, MTMR1, MTMR12, MTMR3, MTMR7, MTPAP, MTSS1, MTUS1, MYCBP2, MYH10, MYO19, MYO5A, MYO6, MYO9A, MYRIP, N4BP2L2, NAA16, NAA20, NABP2, NAE1, NALCN, NALF1, NAP1L1, NAPEPLD, NASP, NBDY, NBEA, NBPF1, NBPF10, NCAM1, NCBP1, NCOA1, NCOR1, NCR3LG1, NDFIP1, NDST3, NDUFB1, NDUFS1, NDUFS7, NEBL, NECAP2, NEGR1, NEIL1, NEXN, NF1, NFAT5, NFATC2IP, NFE2L3, NFIA, NFIX, NFX1, NICN1, NIN, NIPAL3, NISCH, NKAIN2, NKTR, NLGN1, NMT2, NOM1, NOVA1, NPLOC4, NR2C1, NRF1, NRG1, NRG2, NRXN1, NRXN2, NRXN3, NSD1, NSL1, NSRP1, NSUN3, NT5C2, NTM, NUCKS1, NUFIP2, NUP153, NUP43, NUP58, NUP85, NXPE3, OBSCN, OCIAD1, ODF2L, OGA, OGG1, OLFM3, OPA3, OPCML, ORC2, ORMDL1, OSBP2, OSBPL2, OSBPL9, OSGEP, OSGEPL1, OSTM1, OXR1, P2RX4, PABPC3, PAFAH1B1, PAG1, PAK1, PAN3, PANK3, PAPOLA, PATJ, PAXBP1, PBX1, PCDH9, PCDHGA3, PCDHGA4, PCDHGA9, PCDHGC3, PCGF3, PCLO, PCNP, PCNX2, PDE10A, PDE1A, PDE3A, PDE3B, PDE4B, PDE4DIP, PDE5A, PDP2, PDS5A, PDZD7, PELI1, PER3, PEX1, PEX26, PFDN5, PGK1, PGS1, PHAX, PHF14, PHIP, PHKB, PHOSPHO2-KLHL23, PHTF1, PI4KA, PIAS2, PICALM, PIGZ, PIK3CA, PIK3R3, PIP5K1C, PKD1, PKD2, PKIB, PKNOX1, PKP4, PLA2G12A, PLBD2, PLCB4, PLCL2, PLCXD3, PLD5, PLEKHH1, PLPP5, PLXDC2, PMP2, PNISR, PNPLA8, POGZ, POLB, POLQ, POLR1D, POLR2F, POM121, POU2F1, POU6F1, PPM1B, PPM1D, PPP1R12B, PPP1R21, PPP1R3E, PPP2R2A, PPP2R2B, PPP2R2C, PPP2R2D, PPP2R3A, PPP3CA, PPP3CB, PPP3CC, PPP3R1, PRAG1, PREPL, PRKACB, PRKRA, PRPF38A, PRPF39, PRUNE2, PSD3, PSIP1, PSMA3, PSMB2, PSMD12, PSMD7, PSPC1, PTCD3, PTEN, PTK2, PTPN11, PTPN18, PTPRA, PTPRD, PUM2, PURG, PVR, PWWP2A, PYGB, QSER1, RAB11FIP4, RAB14, RAB5A, RABGAP1L, RAD1, RAD23B, RALYL, RAPGEF6, RASA1, RASA4B, RASGEF1C, RBBP4, RBFOX1, RBFOX3, RBM14-RBM4, RBM26, RBM39, RBM4, RBM48, RBM5, RBM6, RBM8A, RCN2, REEP3, RELN, RETREG3, REV1, REV3L, RFPL1, RFX3, RFX7, RFXAP, RGS7, RHBG, RHOF, RHOT1, RIC3, RIMS1, RIMS2, RIPOR2, RIT2, RLF, RMDN1, RMND1, RNF103, RNF114, RNF115, RNF130, RNF146, RNF149, RNF152, RNF19A, ROCK2, ROR1, RORA, RP1L1, RPL15, RPL34, RPP14, RPRD1A, RPS20, RPS6, RPS6KA3, RRN3, RSF1, RSL1D1, RTN1, RTN3, RTN4, RUBCN, RUFY2, RUFY3, RUNX1T1, RYR2, SAFB2, SAMD12, SAR1A, SASH1, SCAF11, SCAF8, SCAMP5, SCMH1, SCN1B, SCN2A, SCN8A, SCP2, SCRN1, SCUBE2, SDF4, SEC16A, SEC62, SEL1L3, SELENON, SELENOO, SENP6, SEPTIN5, SERBP1, SERGEF, SESN1, SETBP1, SETD2, SETD5, SEZ6L, SF3B3, SFI1, SFXN5, SGCE, SGCZ, SGK1, SGTB, SH3GL2, SH3PXD2B, SHANK3, SHOC2, SIK3, SKI, SLAIN1, SLC12A2, SLC12A9, SLC16A10, SLC1A3, SLC20A2, SLC25A16, SLC25A27, SLC25A3, SLC26A2, SLC2A11, SLC30A9, SLC35A1, SLC35F4, SLC35F5, SLC36A1, SLC3A1, SLC66A1, SLC6A7, SLC7A14, SLC8A2, SLC9A7, SLCO3A1, SLIT3, SMC5, SMG1, SMYD3, SNAI3, SNAP25, SND1, SNRPD3, SNRPN, SNURF, SNX22, SOBP, SOCS7, SORBS1, SOS2, SPACA6, SPAG9, SPATA7, SPCS3, SPECC1, SPECC1L, SPG7, SPHKAP, SPOCK1, SPOCK2, SPRING1, SPTBN1, SPTBN4, SRCIN1, SREBF2, SRFBP1, SRGAP2, SRGAP3, SRP72, SRP9, SRR, SRRM3, SRRM4, SSBP2, SSH1, ST18, ST7, ST8SIA5, STARD4, STK17A, STK32A, STK39, STX10, STX6, STXBP1, STXBP5, STXBP5L, SUN1, SURF4, SUSD6, SV2B, SVIL, SVOP, SYCP2, SYMPK, SYN2, SYNE1, SYNGR1, SYNPR, SYP, SYT1, SYT9, TAF15, TAF9B, TAOK3, TARDBP, TATDN3, TBCA, TBCK, TBL1XR1, TCAIM, TCEAL3, TCF4, TEKTIP1, TENM1, TERF2IP, TEX10, TGOLN2, THAP12, THOC1, THRA, THUMPD3, TIA1, TIAM1, TIMM29, TIMM50, TLL1, TMCC2, TMED4, TMEM120B, TMEM165, TMEM170A, TMEM184B, TMEM230, TMEM242, TMEM266, TMEM63C, TMPO, TMT1A, TNK2, TNRC18, TNRC6A, TOB2, TOP1, TOP2B, TOP6BL, TOR1B, TPD52L2, TPM4, TRAF3IP2, TRAF6, TRAM1, TRAPPC12, TRIM2, TRIM33, TRIM37, TRIM9, TRMT10B, TRMT13, TRMT9B, TRPM3, TRPM7, TSC22D1, TSC22D2, TSPAN18, TSPAN5, TSPAN7, TSTD3P, TTC1, TTC17, TTC19, TTC3, TTC7B, TTLL11, TTLL7, TUBB4A, TUSC3, TUT4, TVP23C-CDRT4, TXNDC15, TXNL1, UBA2, UBAP1L, UBASH3B, UBB, UBC, UBE2B, UBE2D3, UBE2E2, UBE2K, UBE2R2, UBE2V1, UBE2W, UBE3A, UBE4A, UBP1, UBQLN1, UBTD2, UBXN4, UIMC1, UNC13C, UNC79, UNK, UPF3A, UPP1, USF2, USP15, USP16, USP18, USP28, USP3, USP33, USP34, USP45, USP47, USP6, UTP14C, UTP20, UTY, VHL, VPS13C, VPS29, VPS36, VPS4A, VPS53, VSNL1, VWC2, WAC, WDFY3, WDR20, WDR33, WDR45B, WDR7, WDR73, WIPI1, WNK1, WNK2, WSCD2, WTAP, WWOX, XIAP, XKR6, XKR7, XPO1, XRRA1, YLPM1, YME1L1, YY1AP1, ZBTB20, ZBTB24, ZC2HC1A, ZC3H14, ZDHHC2, ZDHHC22, ZFAND3, ZFHX2, ZFP14, ZFP30, ZFPM2, ZFR, ZFYVE28, ZMYM2, ZNF100, ZNF136, ZNF154, ZNF221, ZNF224, ZNF227, ZNF250, ZNF254, ZNF264, ZNF28, ZNF292, ZNF320, ZNF329, ZNF337, ZNF33B, ZNF343, ZNF346, ZNF385B, ZNF397, ZNF417, ZNF431, ZNF461, ZNF483, ZNF491, ZNF493, ZNF497, ZNF519, ZNF521, ZNF532, ZNF536, ZNF540, ZNF544, ZNF551, ZNF573, ZNF586, ZNF587, ZNF587B, ZNF595, ZNF596, ZNF621, ZNF626, ZNF638, ZNF644, ZNF655, ZNF680, ZNF681, ZNF708, ZNF710, ZNF714, ZNF721, ZNF737, ZNF738, ZNF766, ZNF776, ZNF780A, ZNF793, ZNF804A, ZNF814, ZNF83, ZNF891, ZNF91, ZNHIT6, ZRANB1, ZSCAN18, ZSCAN30, ZSWIM6, ZXDC, ZYG11B
